Paper: PMC12345149
Gene lists read by software from the paper's tables and supplementary files (Rummagene). Names were converted to human gene symbols, whatever the organism studied; row order is not kept.

Column: mbio.01570-25.nxml-TABLE_1-Condition
Genes (12): LSM11, IRF3, IFIH1, SAMHD1, TBK1, IFNAR1, TRAF3, UNC93B1, ADAR, PSMB10, PSMB9, TICAM1
